Paper: PMC12643499
Source: Rummagene, which extracts columns of genes from supplementary tables. Genes are given as human symbols even where the study used another organism, and not in the table's order.

Column: jciinsight-10-191780-s173.pdf-4-Symbol
Genes (15): ACE, ACE2, BMPR2, EDN1, EDNRA, EDNRB, ICAM1, IFNA1, IL18, PECAM1, PTGFR, SNAI1, SNAI2, TWIST1, VEGFA

Column: jciinsight-10-191780-s173.pdf-11-Symbol
Genes (9): ACTB, BMPR1A, BMPR2, EDNRA, EDNRB, PDE5A, TGFBR1, TGFBR2, TGFBR3
